Paper: PMC5648156
Gene lists read by software from the paper's tables and supplementary files (Rummagene). Names were converted to human gene symbols, whatever the organism studied; row order is not kept.

Column: pone.0186190.s001.docx-0-Sample_1; pone.0186190.s001.docx-0-Gene; pone.0186190.s002.docx-0-Sample_1; pone.0186190.s002.docx-0-Gene
Caption: age at diagnosis, tumor size, stage and grade, and presence of lymph node metastasis (**S1 Table**)  Clinical and pathological information of the six patients’ derived breast cancer CRCs.(DOCX)  Click here for additional data file
Genes (8): MET, FLT3, KIT, PIK3CA, KDR, CDKN2A, JAK3, TP53
